Paper: PMC9526617
Gene lists read by software from the paper's tables and supplementary files (Rummagene). Names were converted to human gene symbols, whatever the organism studied; row order is not kept.

Column: OMCL2022-1129062.nxml--Correlated_gene
Caption: UBE**2**  Coexpression-related genes of UBE2I in PAADTMSB10PTMAEIF6PPIAMFSD2BPFDN2SNRPA1PPP4CNUTF2CFL1RNF181PPIHRNPS1PSMD13S100A16BANF1KANK1CLASP2NOP10S100A11CKS1BHMGA1BOLA2NUDT1PPP1R14BMRGBPSNRPGMBLAC2RALYKCTD5NCOA1S100A10UBE2CZNF420ICA1LFNDC3AELOBCHMP4BMETTL7AC16ORF91CPEB4STX4TMEM189SYNJ1CKS2CIB1ZNF471FAM122AAMIGO1PTTG1ZNF37ASMARCA2PSMA7THOC6TNFRSF12ARNF7RNF180WASF3SCNM1PSMD4PSMA1BCL2L12MRPL28REV3LNBEATSTD2HCFC2ACADSBSETBP1C19ORF33ZNF429ACACBPKMYT1ANXA2EIF3MFTSJ1KAT2BCTTNBP2SLC2A13LONRF2ANKFY1TAF10ADAMTSL3MRPS6MAML3ZBED3LEMD1TRMT112PEG3OST4APCLYPLA2SF3B6KLHDC1SELENOHULK2TALDO1PREPLAPPBP2KCNJ3
Genes (98): PSMA1, KCTD5, CKS2, TMT1A, ZNF471, CKS1B, PABIR1, AMIGO1, ZNF37A, PPIA, S100A11, SNRPA1, WASF3, PPP4C, TRMT112, ANKFY1, PEDS1, SCNM1, PPP1R14B, TAF10, PSMD13, MAML3, PKMYT1, PFDN2, SYNJ1, CIB1, ELOB, LONRF2, STX4, NUDT1, CTTNBP2, CPEB4, CLASP2, PTMA, RNF180, BOLA2, TALDO1, MRPS6, SETBP1, ZNF429, ACADSB, LEMD1, TMSB10, CHMP4B, SF3B6, ZBED3, S100A10, HMGA1, KAT2B, NBEA, ACACB, REV3L, S100A16, OST4, BANF1, TSTD2, LYPLA2, KLHDC1, ANXA2, PREPL, CFL1, ULK2, PPIH, SNRPG, EIF3M, RNF7, ICA1L, HCFC2, SLC2A13, TNFRSF12A, SMARCA2, MRGBP, MFSD2B, PTTG1, RNPS1, PSMA7, BCL2L12, KANK1, UBE2C, KCNJ3, NUTF2, NOP10, APC, ZNF420, NCOA1, EIF6, SELENOH, FNDC3A, RNF181, PEG3, FTSJ1, THOC6, RALY, MBLAC2, APPBP2, PSMD4, MRPL28, ADAMTSL3
